Paper: PMC9898679
Source: Rummagene, which extracts columns of genes from supplementary tables. Genes are given as human symbols even where the study used another organism, and not in the table's order.

Column: main.nxml--Sample_ID_1
Caption: laboratory with different blend ratios of fibers. Details of all blends are given in **Table 1**  Design of experimentS13S14S15S16S17S18S19S20S21S22S23
Genes (9): RPS13, RPS15, RPS16, RPS17, RPS18, RPS19, RPS20, RPS21, RPS23
